Gene lists read by software from the paper's tables and supplementary files (Rummagene). Names were converted to human gene symbols, whatever the organism studied; row order is not kept.

Genes (13): ADH4, APOE, ARID1A, CENPW, GCKR, LPAR2, PDIA3, PNPLA3, PPP1R3B, REEP3, TM6SF2, TNFSF10, TNKS2
Column: main.nxml-Table_2-Nearest_gene; mmc4.xlsx-TABLE_S2-Unnamed_3; mmc4.xlsx-TABLE_S3-Unnamed_3; mmc33.pdf-10-Nearest_gene

Genes (9): APOE, CENPW, CILP2, CKMT1A, GCKR, GMIP, MAU2, PNPLA3, ZDHHC18
Column: main.nxml-Table_2-cS2G

Genes (13): ADH5, APOE, ARID1A, CENPW, GCKR, MAPDA, MAU2, PPP1R3B, REEP3, SAMM50, SUGP1, TNFSF10, TNKS2
Column: main.nxml-Table_2-OTG-V2G; mmc4.xlsx-TABLE_S2-Unnamed_5; mmc33.pdf-10-OTG-V2G

Genes (11): ADH4, ADH5, APOE, CENPW, CILP2, CKMT1A, GCKR, GMIP, MAU2, PNPLA3, ZDHHC18
Column: mmc4.xlsx-TABLE_S2-Unnamed_11

Genes (9): ARID1A, CENPW, GCKR, GMIP, PDIA3, PPP1R3B, REEP3, TNFSF10, TNKS2
Column: mmc4.xlsx-TABLE_S5-Unnamed_3

Genes (10): APOE, CENPW, CILP2, CKMT1A, GCKR, GMIP, MAU2, PNPLA3, XK, ZDHHC18
Column: mmc33.pdf-10-cS2G

Paper: PMC12355076
